Gene lists read by software from the paper's tables and supplementary files (Rummagene). Names were converted to human gene symbols, whatever the organism studied; row order is not kept.

Genes (24): ATP6V1G1 CEP112 CNBD1 DYNC2H1 ENPP7 ETV1 FBXL18 GALNT6 HLA-DQB1 IL12B NKD1 NKX2-3 NOTCH1 NOTCH2 PLXNB2 RADIL SEC22B SEMA3C SLC29A4 SMARCD3 SPMIP7 TNFSF8 TTC33 ZNF365
Column: medi-104-e46253-s001.xlsx-Table_S1_IV-Unnamed_5

Paper: PMC12662486
